Paper: PMC12821206
Gene lists read by software from the paper's tables and supplementary files (Rummagene). Names were converted to human gene symbols, whatever the organism studied; row order is not kept.

Column: BTM2-11-e70092.nxml-TABLE_1-Gene_of_interest
Genes (9): COL6A1 IGFBP7 COL7A1 COL4A2 COL4A1 COL5A1 COL5A2 LCN2 COL6A2

Column: BTM2-11-e70092-s006.csv--Unnamed_0
Genes (1192): SLC7A4 AHNAK SLC16A13 NDUFB1 TMEM184A TREML2 MSANTD1 ADRA1B ERVW-1 PRR30 SYNGR4 IFITM5 TMEM247 GADD45B TOR4A FUT5 ZNF750 EPS8L3 CELA3A CELA2A SMIM35 SOX30 CCDC179 CATSPER4 TSSK1B PKD1L1 BSND H4C8 C22orf15 PRRT1B MYBPHL HPR LY96 RPS26 RNF123 TAF13 PCDH1 NR0B1 SRGN PEBP4 ZFP36 PLEKHD1 DEPP1 SFTPC HUS1B ERN1 GLTPD2 AJM1 BRF2 TSKS CD27 GLRA1 SPMAP2 GCGR TLR5 FOXF1 OR6J1 LIM2 CYP3A43 ITGAX PPP2R5D BST2 GPR32 ZC2HC1B TFF2 DLX3 CFAP97D1 SLC16A8 FAM163A CCR8 BPIFB1 CIMAP1D HAVCR1 HAS3 PLPP2 PATE1 RASGRP4 DPEP2NB TULP2 OR1J1 ADGRG3 RPL5 FILIP1L HAMP CCL7 S100A1 GFRA4 RPS25 TNN RAB3IL1 FAM131C FBXL14 PERCC1 SNRPD2 PAPOLB CRB3 ELOVL3 ORM1 C2CD4D GMFG KRTAP6-1 KRT3 SOCS3 APOA2 ZAN TNFRSF8 PAX4 LAMC3 GFY TAS1R3 RHEBL1 HAAO GH1 PCK1 ARHGAP40 CHP2 OR5AK2 GZMB UQCRH SLC17A9 CRB2 NOS2 LCE1B CDHR5 PCDHGB3 KRT72 SPMIP8 BEX2 P2RX6 TMEM171 KRT36 ULBP1 GH2 WFDC12 H3Y1 STAB1 RPL24 HRH2 IRGM SLC4A9 LPIN3 RNF151 ENG FLT4 GSTA3 GIPR CLEC17A CCN5 IFITM1 CIMAP1A PTGDS SULT6B1 KRT9 TSPAN19 PAX1 P2RY4 SGSH APCDD1L TEX38 EFCAB8 ACTL9 GPR142 OR51G1 CLPS SFTPA1 ATP5ME PNPLA1 PCNA AHSP CHAC1 NUTM2D GNRH2 CRIP1 SPOCD1 H3C8 PLK5 LAMTOR5 OBSCN GJB4 SPATA3 ADGRG5 IZUMO1R SLC6A17 PGA5 EFNA1 CYP4B1 BHLHE41 KRT84 CDH16 TREH ARC KRTDAP CCDC185 HAPLN2 CATSPER1 CIMIP4 VSIG10L2 IL20 BTNL9 NR4A2 DENND1C SLC22A6 OR6A2 BPIFA2 GRXCR2 PFKP GALR2 GK3 FUT6 HSPG2 CDH5 COX6A1 H2BC10 RPL36AL PCP4 SPRN PRSS56 HSPB6 CDH23 PRAMEF12 H2BC7 NKX3-2 NYAP1 LCT RNF148 H3C10 NCCRP1 ERVFRD-1 FCGR3A WDR83OS MCIDAS SIDT2 RPLP2 GOLT1A TMEM210 PNOC KHDC3L TMPPE OR51B2 OR52K2 NKX6-1 BEST2 ZC3H12A HOMER2 SPATC1 S100B TEDDM1 OR13D1 RPS17 C7orf57 DPEP1 RIOX1 SELENOV RPL10A CHADL ODAD1 EEF1E1 HBZ CDHR4 KMT2D GJB5 PCDH10 MYO1F USP17L7 SZT2 CRISPLD2 TAS2R38 SCGB1D1 KRTAP4-2 SPRR1B HSD17B3 IGLL5 ROPN1L ANO1 EGR1 HELT PEBP1 MSGN1 AVPR2 AIFM3 F2 NME8 TSPAN1 FABP1 CELA1 PRCD TMEM95 RAPSN PPP1R3G PCDHGB7 SPMIP3 NPPB CRACR2B WFDC5 CLDN24 MMP24 PLXDC1 ARL13A NOX3 PROKR2 OVOL2 RAB25 DDN CIB3 KRTAP20-1 SCGB3A1 UCN3 SH3TC1 TSSK6 IL9 CCL21 DPRX C1QL2 PRSS3 H2AZ1 CLEC4G RPS8 ARHGDIG SLC9A3 C1orf232 PLXNB3 IGSF9B UBASH3A HSPA6 RBMXL3 CDH3 ARHGAP30 CD300A TSPAN8 OOEP STC2 RHBG BARHL1 SPATA31F1 RASAL3 RPL41 LHB LGALS14 DEFB118 RPL27 LINGO3 RTP3 H2BC26 SPDYC KIF25 NXPH3 TAS1R2 KRTAP12-3 BNIP5 SEC14L3 OR6X1 TCN1 MYMK KRTAP19-8 ZAR1 LCN10 ZNF157 KCNIP3 SIGLEC7 SULT1C3 LRFN2 RPS11 FOS FIBCD1 SPATA46 BANF2 EDN2 BTN1A1 PRRX2 RPS18 KISS1 TNFRSF11B CCDC87 SYCE1 GPT H3C3 ANO9 PKP3 CIMIP2A MS4A12 IL2RG HSPB7 S100A2 COX4I2 KIF12 TBATA FAM90A1 PTH2 RAMP1 LCN15 HCRTR1 TNFRSF4 TBX20 COL8A2 NAALADL1 CFAP157 TRPM5 EEF1B2 TUBA4B CD19 TTLL13 OR52W1 NDUFAB1 FUT7 IL17RC TNS1 MORN5 HTR1B DACT2 GHRH RBP4 FIMP1 ALOX12B IL4I1 BPIFA3 GP1BA ZNF79 RPL6 DRC3 CLPSL1 ANKRD34A SLC6A13 TEX50 PPY TMEM204 ARL5C OR52B4 CAPN8 TGFBR3L MAG FAU CFAP141 CCNO FBP2 PKD1 ZNRF4 CHI3L2 BPIFB2 DHX58 ITIH1 SGK1 SFRP5 UQCR10 TRIM50 SRCAP CTSF ECHDC3 CD7 SMIM5 MAJIN C16orf86 DPT PROK1 IFNL3 MISP3 IGFL2 SCGN GJB3 PCDHGA6 MILR1 C1orf116 FAM221B NFE2 H4C4 CCDC187 PCDHGB2 PPFIA4 ACER2 HRG PSMB6 RHOV OR2B2 OR10D3 DCST2 LHFPL5 GREP1 LLGL1 CRLF1 RNASE8 APOA5 EIF4EBP3 OMP LCE3A C11orf86 SPACA3 GPX2 RAB44 MYL1 CHIT1 IRF5 OR4K5 TMEM114 RSPH14 HSPA2 NFE2L3 COL10A1 ARRDC5 PCDHGB6 ALS2CL CDCP2 CYP2A7 APOA1 RASAL1 PHLDA2 ATP5MJ IGSF22 PDGFB RGCC GLS2 PILRA C7orf33 CPHXL KRTAP8-1 PRAME CCDC116 ETV2 KCNJ9 IL32 RPLP1 ADGRE3 CCDC63 KRTAP13-1 MYMX OR6B2 RPSA SH2D5 RPLP0 SP5 FOXA3 CYP17A1 ANXA13 PLA2G2D ANKRD35 TENT5B PGC ST6GALNAC1 IL2RA TBXT COX7A1 PEAK3 PRDX4 PLEKHG5 ZNF467 YPEL4 OR4D2 ZMYND15 TFEB OSGIN1 KRTAP12-4 ICAM5 ERLN FSCN3 SIGLECL1 OR51I1 OR2V1 RBBP8NL CYP2S1 C10orf105 H4C5 RPS13 EMX1 SPINK8 SLC22A11 SPATA45 PRSS36 TNP2 C11orf97 ITPKA RNF133 TAAR9 FADS6 CMA1 PCDHA6 HSPB9 OR56A1 ARRDC4 ANGPTL8 CCL1 RFPL4AL1 CLDN3 KRTAP12-1 CEBPA TRIM17 GGTLC2 OR52K1 GAST BHLHE23 H2BW1 TMPRSS13 RAMP3 ZP3 SAA1 ASCL3 MISFA TCHH ANXA2R DNAJC14 PABPN1L IFI30 SMPDL3B C1QTNF8 KRTAP10-7 MRGPRD USP17L15 OR51M1 CACNA1G CDX1 MYO1G PCDHGA2 PLA2G2C BEAN1 RPS7 DRC1 SCART1 TXNDC8 CHRNA2 CRYBB3 FOLR1 UPB1 PI16 OBP2A PRR15L IL31 CAPN11 OR1F1 C4BPB NEDD8 HMGB2 PTMA NUTM2A SLCO4A1 MS4A15 TPSD1 C1QC ZCRB1 FBXO24 NDUFA1 RNF183 MYH7B TRPV4 BECN2 TMT1B FOXI3 ACTL8 RHO PRSS16 AVP PODNL1 FLNC LRCOL1 ESPNL MYADML2 FA2H FOXF2 TXN TMEM139 CIB4 H2BC6 TMSB15A CHAD H2BC17 PP2D1 RSPH6A VAX2 TLX2 IL36A TMA7 SPINK7 THEM5 BICDL2 ADORA2B AMER1 CD164L2 LKAAEAR1 RPL39 PDZK1IP1 ANKMY1 IL12RB2 NTN3 FABP5 OPLAH CTSZ ANKRD2 ARRDC2 ZNF648 KCNA7 SF3B6 KCNA10 H2AC21 FMO3 SLC23A1 EGR2 WFDC1 CST9 COX7C CIMIP7 ANKRD52 SPATA32 METTL21C HHATL FLNB TMPRSS9 TSSK3 CYP26B1 LGR6 ANO7 PCDHB5 FRMD1 CISH VEGFA CASQ1 SPIN2A FOSB JCHAIN CD14 NR0B2 CD300E TYROBP PROX2 TSPAN32 FARP2 ZNF280A MRGPRX4 GPX1 CORO6 RGS13 FGF22 KRT26 ITGB2 POMK SLC26A1 PCDHA7 KBTBD13 SOX10 LSMEM2 MEIOSIN IZUMO1 CRYBB2 GPR84 KLK3 SLC34A1 WNT10A ETDC CXCL2 SLC34A3 CD248 GIMAP8 CSN3 DNAAF1 ZKSCAN8 UTS2 BCAN NEK8 GNG14 HP CELA3B TGM6 MYL2 HCK SLC10A1 HSD11B1 ZNF888 IGFL1 SLC35G6 C12orf71 FGD2 KRTAP5-1 LOC112694756 KRTAP10-5 SLAMF6 SLC16A5 SRPK3 MCEMP1 PTN COL6A2 COXFA4 OR13H1 P2RY2 SLC16A3 CACNA1H EME2 PRR16 FAM177B SLC22A14 IL22 KRTAP5-9 CCDC188 BSPRY REG3A RFPL4B MATK SPATA31G1 ZBTB3 IGSF21 ATG9B PCDHGB1 RPS6 CCL17 TMSB4X BATF3 PHF10 PFDN2 S100A7 DPEP3 GARIN1B SPMIP11 ARID3C SMIM24 RNF186 TNFRSF10C RBP5 OR2G6 MAB21L4 ATP5PD FOSL2 VSIR RGL4 CRP ADRA2B UPK1A SOCS1 TTC16 MLXIPL SEPTIN12 NR4A1 ETV7 RIN3 PSTPIP1 DOK2 OR52D1 TBX5 ATP6V1B1 GNB1L C10orf95 IKBKE CARMIL2 HMOX1 RUFY4 BTBD18 ITLN1 PRR15 RNASE6 CCDC182 RPL7 KCND3 CAPN13 AHRR SNRPC CCDC42 MAFA HOXC11 RPS12 CSRP3 PYY GPR21 KPLCE OR51I2 ITIH3 SFN GSC2 PEAR1 IRS4 ALDOB ZNF256 CYREN RPL38 RPL29 ZP1 TMEM82 SLC1A7 SPAG4 CELA2B ACTL7B OR9A2 TMEM258 H3C2 TAFA3 ZSCAN20 OMG PCDHGA9 NR2E1 STPG3 ZBP1 RNF225 FOXL3 OR1K1 H4C3 SRMS MT4 RPS3A DRC11L IL17RE CRYGA IGFL3 NBEAL2 DPPA5 ZC3H7B SLC28A1 SBK3 COL18A1 GPBAR1 AADACL4 ENDOU OR2M7 AWAT1 CD37 CSF3 BHLHA15 PDGFRL PLEKHN1 TAS2R43 EXOC3L1 CLDN25 NAGS PGBDF LAPTM5 OR2AJ1 SLC22A13 TEX51 MMP3 VWA3B SLC5A5 TYMP CD83 NPC1L1 KRTAP21-2 HSF4 PCDHGC5 NKX2-6 PCSK7 SCARF2 CROCC2 TIMD4 TREM2 TMEM238L NPAS4 LCN2 ANTXRL OR9Q2 GPR146 FERD3L SERINC4 CLMB C15orf62 IGFBP1 BPI PCDHGA11 FOXQ1 TBX1 KRTAP5-11 KCNA2 SLC22A8 FNDC9 GPD1 LRRC10 TAPBPL ERCC2 OSR2 SACK1C BOLA3 ICAM4 DMKN BNC1 H2BK1 LYZL2 ZNF749 TNFSF9 ITGAM GPR61 BEX3 TULP1 EXOC3L4 CCDC71 C20orf173 ANGPT4 SIRPD MZB1 LTF AGT SLC16A11 TAS2R39 GATA5 MATN1 ZNF329 DNHD1 CSHL1 C3 LYPD3 WFDC3 CLEC4F SLC17A1 H2BC18 CEMIP GNLY ZNF683 LCNL1 SLC17A3 GLYCTK GLYAT XAGE2 IGFBP6 GRID2IP DEGS2 IL10RA MYRF ACTC1 EPX CLDN20 RAPGEF3 UBL5 ZNF865 MYO1A CCDC17 PACRG GSTA1 H2AC1 FBP1 RASL11A ZGPAT ALLC KRTAP11-1 CA5A MYO18A CCDC78 LGI3 S100A8 CDA GPR31 F2RL2 PTTG2 LACTBL1 GNA15 TPTEP2-CSNK1E AGXT KRTAP26-1 ADAMTS14 RORC ERICH6B AMN UTS2R PPP1R14A RPL7A MT3 FABP12 DUSP5 CCDC9B GJA4 ZNF841 CCL26 TSPO2 MAGEE2 KCNN4 DEFB124 SPDYE4 SLC7A10 SMIM23 OCM COLEC11 TAS2R3 SCGB2A1 PANX3 CCDC88B SLC11A1 WNT8A IL13 DEFB110 OR2L5 RPL21 PCDHGC4 MAN2C1 DNAJC5G GPR62 CXorf65 SNAI1 SOHLH1 TIPE2 H2BC1 PERM1 FGR H2AC8 TREML1 C11orf42 GIMAP6 NLRP6 LRRC74B SSTR5 ELF3 TMEM63C HHIPL2 LCN9 EN2 MYBPC3 SLC22A1 SLFNL1 GSTA5 RCSD1 OR52B2 KLK8 KRT16 DYNLT4 CYP2E1 H3C11 LAMB3 TNFRSF18 C8B APOC3 NAPSA PADI2 COX7A2 STRA8 BCL6B WFDC8 SMTNL1 CRHR2 CEACAM6 PCDHA8 H2AC16 TSSK4 NGF ISL2 OR6C3 DUSP2 ADIG DNAJA4 PCDHB3 ZP4 TAC4 KCNQ1 TUBA3E PTCRA TAS2R40 MNMIP1 ADIRF GNMT PTX4 TMSB10 H3C12 RGS9BP RPL23A GPR148 TMEM238 KLK4 FYCO1 SLC26A9 PM20D1 CD22 EIF4E1B FASLG GARIN5B MMP9 RAB19 DLX2 KRT76 UPK2 ROBO4 CDH1 MYOD1 C1orf87 DPEP2 C19orf47 NOTO H4C13 ZNF460 SCGB3A2 TMPRSS3 GP9 C1orf53 BPIFA1 SPATA31H1 CKS2 AMHR2 OR56A5 VSIG8 TMEM150B VTN CCT8L2 RPS21 FGF6 SCGB2B2 TXNDC5 HBM KRTAP10-6 OC90 SCGB2A2 MEIKIN DCD GGN MS4A10 RRAS IGFALS ZBTB32 PRICKLE4

Column: BTM2-11-e70092-s010.csv--Unnamed_0
Genes (189): PCDHB3 TMEM151B H2BC4 MRLN MAMDC4 LHB SRCAP POMK NLGN2 GLYCTK ZNF460 CUL9 HSPA1B PCDHGB6 INTS1 DLG4 HSPA1A TMEM140 DCHS1 NTN3 PCDHA8 COX7A1 H2BC13 ZNF646 GPR50 CLEC16A ZNF750 CD37 SDK2 PCSK7 PCDHGA11 MTCL2 MYH7B CCDC71 FSCN2 LRP1 FBXL14 H2AC11 PLXNB2 VEGFA BCR APC2 H4C4 H4C5 H2BC26 IGSF9B TRRAP MYO15B AJM1 MYL11 MAN2C1 TTBK1 CELSR2 CELSR1 PCDHA6 H3C8 BAHCC1 FNDC9 PCDHGC5 AMER1 PIK3C2B H2BC12L ATF6B ARRDC4 COX6C BSN MYL1 H2BC7 MYO18A PCDHGC4 PTPRF HELZ2 GPR62 TCP11L1 H3C12 YPEL4 SPATA25 SBF1 SLC16A3 ZGPAT PRR12 PKD1 RAI1 PI4KA ATP5MK PLEKHG5 ATRNL1 TXNDC5 WDR6 AGRN CCDC85C H3C11 MNMIP1 TXNIP H3C2 PCDHGB4 MED12 ERCC2 PTN H3C4 PHLDB1 FLNC C15orf62 TNNC1 FGD1 NOTCH1 H2BC17 RPL39 PLXNA3 CTSZ H4C8 CASKIN1 SLC12A4 FASN BTBD19 SZT2 NYAP1 TNS1 H2BC18 TNNI1 SPATA46 DLG5 CACNA1H PCDHA7 HK2 RPTOR H2BC15 HSPA6 H2BC9 CRB2 H2AC8 WNK2 NDUFB1 KRTAP5-1 COL18A1 H3C10 H2AC16 LAMA5 CCDC78 PLXNA1 ZBTB12 PCDHGB7 SIDT2 DNAJC14 H2AC13 H2AC15 CNOT12 TAS2R3 CEP170B SIPA1L3 PVRIG MINK1 SLFNL1 RPL21 NOTCH3 RNF123 HSPE1 ZC3H7B KMT2D PLCG1 EME2 ABCA2 GCN1 H2AC21 KIF21B OBSCN ZNF687 TNNC2 DYNLT4 H2BC6 HSPG2 PLEC EVX2 LENG8 PLXNA2 PCDHGB5 PFKP TSSK3 CCDC134 CELSR3 FLNA PCNX3 FARP2 H2BC10 PTPRS MYL4 LLGL1 RGL4 SEBOX

Column: BTM2-11-e70092-s002.tsv--node1
Genes (99): CTSZ NLGN2 EME2 H2BC17 H2BC12L RPL21 GCN1 MED12 FARP2 HSPA6 H4C4 CELSR3 DLG5 H2BC9 COX6C GLYCTK SLC12A4 DLG4 H2BC7 PTN FLNA PLXNA2 H2BC18 H2BC13 MYH7B HSPG2 MYL4 ERCC2 SRCAP KMT2D H3C2 PI4KA H2BC6 H3C11 HSPA1A PCDHA6 GPR50 H3C4 MINK1 H3C12 CELSR2 H4C5 H2AC8 PFKP DCHS1 AJM1 NOTCH1 CRB2 PLXNA1 HK2 H2BC15 MYL11 APC2 CCDC71 ABCA2 SPATA25 TNNC2 INTS1 TNNC1 PLXNA3 AGRN CEP170B H2BC26 CACNA1H H3C10 H2AC15 PCDHGA11 BSN OBSCN PCDHGB4 FASN H2AC11 ATP5MK H2BC4 PCDHGC4 RPTOR MYO18A CASKIN1 H2AC16 CELSR1 COX7A1 PLXNB2 FLNC MYL1 PIK3C2B IGSF9B H3C8 H2AC21 COL18A1 H2AC13 PLCG1 FGD1 PCDHA7 BCR CUL9 HELZ2 HSPA1B CCDC78 H2BC10

Column: BTM2-11-e70092-s002.tsv--node2
Genes (95): TRRAP PLXNA2 H2BC10 COL18A1 HK2 RPL21 SRCAP LENG8 H2BC15 PTPRS PCDHA7 PCDHGB7 LLGL1 SBF1 COX7A1 HSPA6 MYO18A OBSCN MAN2C1 RNF123 RPTOR H3C11 RPL39 TXNIP TNNI1 WNK2 HSPA1A H2BC18 TNNC2 PCNX3 H3C4 H2BC4 PLXNB2 H2BC12L H2BC17 ZNF687 H2AC21 GPR62 PLXNA3 MYL11 MYL1 NOTCH3 PTN H3C2 HSPG2 KMT2D H2BC13 TXNDC5 CNOT12 NLGN2 H2AC16 H2BC7 HSPE1 MAMDC4 H3C10 FLNA NOTCH1 H2AC15 PCDHA8 PCDHGC5 TNNC1 DCHS1 LAMA5 PCDHGB5 H3C12 PTPRF FLNC PIK3C2B PFKP HSPA1B NDUFB1 COX6C SLC16A3 H2BC6 H2BC9 PLEC PLCG1 MYL4 H2AC13 SPATA46 H3C8 SZT2 PLXNA1 LRP1 H4C5 POMK H4C4 NTN3 H2BC26 H4C8 ZNF750 MED12 H2AC8 WDR6 DLG4

Column: BTM2-11-e70092-s005.csv--query
Genes (56): RPL39 PCDHA7 H2AC21 H2BC13 H2BC10 TNNC2 H3C2 H2AC16 PCDHA8 H4C8 COL18A1 ATP5MK GCN1 H3C10 PCDHA6 H2AC15 H2BC7 H4C5 RPL21 AGRN COX6C TNNI1 MYO18A H2AC13 PLXNA2 LAMA5 NDUFB1 H2AC8 H2BC4 H4C4 H3C11 PLXNA3 SLC16A3 COX7A1 H2BC17 PLXNB2 MYH7B H2BC9 H3C12 H2BC26 MYL11 TNNC1 H2BC12L PLEC FARP2 MYL4 HK2 H2AC11 PLXNA1 H2BC18 H2BC6 H3C8 MYL1 H2BC15 H3C4 PFKP
